Gene lists read by software from the paper's tables and supplementary files (Rummagene). Names were converted to human gene symbols, whatever the organism studied; row order is not kept.

Genes (5): RAD1 NET1 UQCRH RPL10 TMA7
Column: fmicb-12-632658.nxml--Unnamed_1
Caption: strong ratio between scores obtained for the probe and for the control labeling experiments (**Table 1**)  A list of proteins identified using chemical proteomics experiments with probe P6HYP2NET1EGD2QCR6RAD1RPL10TMA7—

Paper: PMC8481950
